Paper: PMC8950214
Gene lists read by software from the paper's tables and supplementary files (Rummagene). Names were converted to human gene symbols, whatever the organism studied; row order is not kept.

Column: ijerph-19-03540.nxml--Healthcare_Professionals_Interview_Code
Caption: A1, and those relating to the coding of healthcare professionals are shown in the **Table A2**  Description of healthcare professionals interviewedS1S2S3S5S6S7S11S14S15S16S17S18S19F6
Genes (8): RPS17, RPS19, PSMD1, RPS16, RPS15, ATP5PF, RPS18, RPS5
